Paper: PMC9309432
Source: Rummagene, which extracts columns of genes from supplementary tables. Genes are given as human symbols even where the study used another organism, and not in the table's order.

Column: Data_Sheet_1.docx-0-Identity
Caption: from the GTEx Portal.1 A summary of the eQTL results can be found in **Supplementary Table 2**  Click here for additional data file
Genes (9): FAM13A, HERC3, HERC5, CCSER1, GPRIN3, HERC6, MMRN1, SNCA, TIGD2
